Gene lists read by software from the paper's tables and supplementary files (Rummagene). Names were converted to human gene symbols, whatever the organism studied; row order is not kept.

Genes (17): CCDC158, TTN, TOP2A, NHSL1, UBAP2L, PLCE1, FLG, MDN1, MAP4K4, H1-6, NDC80, ZFYVE26, AKAP13, SAMD4A, NIPBL, SETX, FSIP2
Column: srep37253.nxml--Abbreviation
Caption: rate of three peptides per protein led to the identification of 18 target proteins (**Table 2**)  Summary of MHA-3 bound antigens identified by MS analysisNDC80HIST1H1TFSIP2MAP4K4SSPOTOP2AFLGTTNUBAP2LSAMD4ASETXNHSL1PLCE1MDN1AKAP13CCDC158NIPBLZFYVE26

Paper: PMC5112778
